Paper: PMC3125104
Gene lists read by software from the paper's tables and supplementary files (Rummagene). Names were converted to human gene symbols, whatever the organism studied; row order is not kept.

Column: mi20118a.nxml--κB_Sitea
Genes (6): CXCL8, PIGR, REL, RELB, TNF, TNFAIP3
